Source: Rummagene, which extracts columns of genes from supplementary tables. Genes are given as human symbols even where the study used another organism, and not in the table's order.

Genes (6): DAB2IP, NF1, RASA4, RASAL1, RASAL2, RASAL3
Column: cancers-12-03066.nxml--Gene
Caption: [32]. Additional reports of promoter methylation of various RasGAPs in cancer are summarized in **Table 1**  Evidence of promoter methylation of RasGAPs in cancerNF1RASA4RASAL1RASAL2RASAL3DAB2IP

Paper: PMC7588890
